Gene lists read by software from the paper's tables and supplementary files (Rummagene). Names were converted to human gene symbols, whatever the organism studied; row order is not kept.

Genes (20): FAM13A, MAPT, ATP11A, MUC2, DPP9, TF, STN1, ACE, IL13, TLR3, TERT, IL4, MUC5B, TOLLIP, CDKN1A, TP53, LRRC34, DSP, PRKCE, IL1B
Column: fimmu-06-00476.nxml--Gene
Caption: have been recently reported from both genome-wide association studies (GWAS) and population-based case-control studies (**1**)  List of candidate SNPs investigated in the studyIL-1 αIL-1 βPRKCELRRC34TFIL-8FAM13ATLR3TERTIL-13IL-4CDKN1ADSPOBFC1MUC2MUC5BTOLLIPATP11AIL-4R αTP53MAPTACEDPP9

Genes (18): IL4, ATP11A, PRKCE, IL13, CDKN1A, IL1B, ACE, DPP9, MUC5B, LRRC34, FAM13A, TF, TLR3, STN1, MAPT, TP53, MUC2, TERT
Column: fimmu-06-00476.nxml--Genetic_variant

Paper: PMC4585032
